Paper: PMC5517527 (part 3 of 4)
Gene lists read by software from the paper's tables and supplementary files (Rummagene). Names were converted to human gene symbols, whatever the organism studied; row order is not kept.

Column: 41598_2017_6020_MOESM2_ESM.xls-mapping_and_randomization-Unnamed_19
Caption: we performed a complete re-analysis on known IHFs from several siRNA screening studies. Overall, **1**  supplementary Data 1
Genes (145): ADAM11 ADRA1B AIG1 AMOTL1 ANPEP APBB1IP APOA1 ARCN1 ATP6V0D1 AXL BAIAP3 BTBD8 BYSL C2orf42 CACNA1A CACNB4 CADM2 CBX2 CCDC78 CCL3 CDH26 CLIC4 CLTC CNOT10 CNTN5 COG5 COPA COX7B2 CREB1 CSNK1G2 CSRP1 DAAM1 DAPK3 DDAH1 DDX3Y DENND1B DHCR7 DIO1 DTX2 EFTUD2 EIF2AK3 ERCC4 ESAM F13A1 FCHO2 FGF19 FKBP8 GCAT GCN1 GDF10 GFUS GPR62 GRK6 GSK3A GSK3B H1-6 H2BC15 HECTD1 HEXIM1 HMGCR HSP90AB1 HSPA9 IARS1 IFIT2 IL1A IL9R INPP4A IRAK3 IRF1 IRF6 IRF8 ISG15 KCNJ16 KCTD5 KHSRP KIF11 KIF2C KLK9 LPCAT1 LSR MAEA MAN2B1 MAP1LC3C MAP2K3 MAP3K12 MAP4K4 MATN3 MED29 MED6 MERTK MIGA2 MOCS3 MRPS18B MRPS28 MTFR1 MYL6 MYO1E MYT1L NR4A1 OR10H4 PDLIM3 PHF3 PIK3C2A PKD1 PLA2G2F PLD2 PLOD3 PPIF PPP1R14D PRC1 PRKD3 PRPF8 PRPS1 PSMA5 PSMC6 RANBP9 RPS15 RSPH4A RTRAF SEC61A2 SF3B3 SLC16A1 SLC1A3 SLC6A19 SMU1 SNRPA1 SSH3 STK24 SYNCRIP SYNGAP1 TBC1D1 TNPO1 TPD52 TPT1 TXNDC5 U2AF2 UAP1 USP6 VCP WNT5A WWP2 ZC3H15 ZFHX3 ZNF397 ZNF414

Column: 41598_2017_6020_MOESM2_ESM.xls-any_random_genes-Randomly_selected_small_set_human_genes_mapped_to_the_three_network_growing_tools
Caption: we performed a complete re-analysis on known IHFs from several siRNA screening studies. Overall, **1**  supplementary Data 1
Genes (30): ADAMTS7 AK2 ALDH3B2 CALCOCO1 CHRNG COL20A1 DHODH DNASE1 ERMAP FUBP1 GPA33 GRHL2 HOXC6 LCE3D LRP3 N4BP2L1 NCK2 NGRN OR5M1 PAPPA2 PATL2 PRAMEF19 REPIN1 SEC23A SRRM3 TAGAP TNIP2 UBE2L6 WDR88 ZNF808

Column: 41598_2017_6020_MOESM2_ESM.xls-any_random_genes-Unnamed_1
Caption: we performed a complete re-analysis on known IHFs from several siRNA screening studies. Overall, **1**  supplementary Data 1
Genes (29): ABCB9 ACTR10 ANAPC1 ANAPC15 AQP8 ARPP21 BLVRA C6orf118 DDX18 E2F3 FOXD4L4 HTR3E IQCE LDB2 NOP56 PISD PPP5C RAD51C SLC7A10 TAS2R8 TBC1D10A TNS4 UBE2N ZBTB45 ZC3H11A ZDHHC7 ZNF235 ZNF253 ZNF706

Column: 41598_2017_6020_MOESM2_ESM.xls-any_random_genes-Unnamed_2
Caption: we performed a complete re-analysis on known IHFs from several siRNA screening studies. Overall, **1**  supplementary Data 1
Genes (30): ADAM9 ADRB3 ADTRP APH1B ATP6V0A4 AZI2 BIRC2 CKM DYNC1LI1 EIF4EBP2 ELOVL2 FBXO5 GATC GBP5 GPC5 KRT79 MATCAP1 MOXD1 MPIG6B OR6B1 PGD POLR2F PTMS RAB11FIP2 RBMY1D TERF2IP TNIP3 ZDHHC16 ZNF20 ZNF681

Column: 41598_2017_6020_MOESM2_ESM.xls-any_random_genes-Unnamed_3
Caption: we performed a complete re-analysis on known IHFs from several siRNA screening studies. Overall, **1**  supplementary Data 1
Genes (30): ANKHD1 APOBEC3G BEST3 C11orf65 CALD1 CELA2A CENPT CIITA CNN3 CREB5 CYP26C1 EDNRB GPR146 GRAMD4 JAGN1 LRPPRC LYSMD2 OR2W1 PEG10 PEX11B PHYHIPL PRY2 RABL3 RPL18A SLC2A7 SNX16 SPINT4 TFAP2E TRIP12 ZNG1F

Column: 41598_2017_6020_MOESM2_ESM.xls-any_random_genes-Unnamed_4
Caption: we performed a complete re-analysis on known IHFs from several siRNA screening studies. Overall, **1**  supplementary Data 1
Genes (30): AGBL5 AMBP BSDC1 CCNB2 CDH17 CDK6 DMAP1 DRC8 GPR15LG KDELR1 MAGOHB NEUROD1 NR2F6 OGDH OR12D3 OR9A2 OTX2 PANK1 POTEB PPTC7 RGL2 SHISAL2B SLC25A24 SNX10 SSTR2 TAF1C TAGLN3 TMEM231 TTC24 ZC3H13

Column: 41598_2017_6020_MOESM2_ESM.xls-any_random_genes-Randomly_selected_medium_set_human_genes_mapped_to_the_three_network_growing_tools
Caption: we performed a complete re-analysis on known IHFs from several siRNA screening studies. Overall, **1**  supplementary Data 1
Genes (146): ABCC1 ACOX3 ADD3 AIP AMOTL1 ANAPC2 ANK3 AP2S1 ARF1 ASAP3 ATG12 B4GALNT3 BCL2L15 C1QA C4BPA C9orf152 CACNA1G CAPN1 CCDC54 CCL7 CCND2 CD82 CDH15 CDH2 CDH26 CDS2 CELA1 CKM CLCN2 CRKL CTXN3 CYBB DDX60L DEFB115 DHDDS DNAJB7 DPRX DRC4 ECRG4 EHHADH EI24 ELN ELSPBP1 ENDOV F2RL2 FAM78B FBXO46 FBXO47 FIBCD1 FJX1 FPR1 FRRS1 GLIPR1L1 GLIPR1L2 GOLGA5 GPR162 GPR42 GPRIN3 GRK1 HACL2 IFITM5 IL10RB IQGAP1 IQGAP2 KCNAB1 KIAA1210 KLHDC2 KLHL12 KPLCE KRT74 LILRB3 LRP11 LUZP1 LYSMD3 MAGIX MALL MAP3K6 MEIS3 MIA2 MIMS2 MMAA MPRIP MT-ATP8 MXRA5 MYADM MYEF2 MYO1D NBPF15 NKX2-4 NMB NPM3 OR1N2 OR5AU1 PDE5A PEX2 PGAM5 PIK3CB PLAAT5 PLIN3 PPFIA1 PPFIBP1 PRAMEF18 PREX2 PRKCD PRRC2B R3HDM4 RELN RGPD4 RHBDF1 RNASEH1 SAMHD1 SATB1 SCAMP3 SESN2 SLC12A6 SLC14A1 SLC22A24 SLC24A3 SLC35D1 SLC7A14 SLCO5A1 SLFN12 SMARCAD1 SRRM2 TAS2R19 TCF4 TM4SF18 TMEM154 TMEM183A TMEM245 TMEM68 TMPRSS15 TPR U2SURP USP17L25 VIPR1 WASHC5 XKR6 YPEL3 ZC3HAV1 ZC3HC1 ZFP90 ZNF324B ZNF445 ZNF599 ZP4

Column: 41598_2017_6020_MOESM2_ESM.xls-any_random_genes-Unnamed_7
Caption: we performed a complete re-analysis on known IHFs from several siRNA screening studies. Overall, **1**  supplementary Data 1
Genes (143): AADACL4 AGPS AHNAK2 ALKAL2 ALKBH7 ANKRD33 ANKRD40 ANXA2 APOBEC2 ARL6 ATF2 ATP1A4 B3GALT1 BMP6 BNIP5 BTF3 C2orf76 C9orf40 CBR1 CCDC126 CCDC3 CCS CCZ1 CD8B CD9 CDC26 CDC42EP5 CEND1 CENPM CFL2 CLEC17A CNPY2 COL11A1 CRIP2 CSPG4 CYP21A2 DENND2A DNASE1 DUSP9 EDEM1 ELANE ENO2 EPDR1 F2RL3 FADS1 FBXL3 FBXO3 FBXO8 FGB FGF2 FKBP8 FMO3 GAGE12J GNG7 GPR87 GRK6 GRPEL2 GSK3B GTF2H3 GUCY2F H2AC11 H2AC4 HEMK2 HSD11B2 HSPB1 INSL4 INTS8 JPH2 JSRP1 KCNK18 KCTD19 KIAA1217 LAMTOR4 LHX5 LPIN2 LY6G6C MECOM MED6 MLEC MOSPD2 MRPS14 MS4A1 MTCL3 MYOT NAA30 NFIB OCA2 ODAD3 OR1M1 OR2W1 ORAI3 PARD3B PDIA2 PELI2 PINX1 PLA2G2F PRAMEF8 PRELID3B PRELP PRPF6 PTCHD4 PYDC2 RASSF9 RET RFC3 RP1 RPF1 RPP14 RSPH4A SACK1C SDK1 SEMA6B SETD9 SFRP2 SIGLEC5 SLC22A23 SLC30A2 SLC35E3 SNTG1 SPAM1 SPDYE3 SSX2B SUCO TARS3 TESMIN THG1L TKTL1 TNFRSF8 TNPO1 TOM1L2 TYW1 UFC1 UNC119B UNKL USP45 ZFP1 ZFYVE21 ZNF383 ZNF391 ZNF709 ZNF787 ZNF865 ZSCAN5B

Column: 41598_2017_6020_MOESM2_ESM.xls-any_random_genes-Unnamed_8
Caption: we performed a complete re-analysis on known IHFs from several siRNA screening studies. Overall, **1**  supplementary Data 1
Genes (144): AAR2 ABRAXAS2 ACAT1 ACOT2 ACTL6A ADA ADSL AKR7A3 ANKRD50 ANO8 ANPEP ANXA13 ATN1 ATOSA AURKB BCS1L BRD1 C18orf21 CALR3 CASP2 CAVIN4 CCL1 CCT5 CDC73 CDK13 CHERP CLEC4M CNIH4 CREB3 CRYGA CYP19A1 DAGLB DEFA1B DES DFFA DGKI DZIP1L EIF3K EPS8 FABP7 FAM171B FAM209A FAM3B GABPB1 GCC2 GHRHR GIT1 GNG10 GPRC5A GRAMD1C GREM1 GRM8 GRPR HMGN2 HS3ST2 HTR3B IFT52 IKZF3 IL37 JAM2 KCNH5 KCNMB4 KIF21B KLF5 LRCH2 LRSAM1 MCHR1 METAP1 MINDY1 MLH1 MMD2 MMP23B MMP25 MPP3 MTR NEU4 NFKBIE NGLY1 NHLRC3 NIPAL3 NLRP3 NMU NUFIP1 NUGGC OR2AP1 OR6N2 ORM1 PGGHG PHKG2 PPIL6 PPP1R3A PPWD1 PRICKLE1 PRRG3 PTF1A PYROXD1 RAB3GAP2 RALGAPA2 REN REP15 RERG RPN2 SACK1H SCNN1D SHISAL2B SLC27A2 SLC37A1 SLC6A19 SNRPB2 SNX10 SNX15 SPPL2C SRD5A3 SRSF10 STT3B SYT3 TBC1D10A TBL1Y THOC1 TMEM179B TMEM63A TMLHE TRAPPC8 TRPM3 TSTD1 U2AF1L4 UAP1L1 UBE2V1 UGT2B4 UGT2B7 UNC119 USP5 UXS1 VCP WDR90 WNT6 WNT9B ZBED11 ZG16B ZNF160 ZNF197 ZNF474 ZNF625 ZXDA

Column: 41598_2017_6020_MOESM2_ESM.xls-any_random_genes-Unnamed_9
Caption: we performed a complete re-analysis on known IHFs from several siRNA screening studies. Overall, **1**  supplementary Data 1
Genes (145): ABCC9 ACADSB ADIPOR1 AJAP1 ANKHD1 ANKRD27 ARHGAP19 ARNT2 ARRDC2 ATAD3B ATG16L2 ATP11B AVPI1 BCOR BEX1 BLVRB CABYR CBX1 CCDC82 CCNA1 CD200 CDHR3 CENPW CEP89 CIRSR COQ10A CPD CREBL2 CRELD2 CSK CT47A4 CYP2A6 CYP39A1 DAB1 DCLK2 DDX39A DPCD DPPA2 DTX4 EBF1 EEF1AKMT3 EFNA4 FAHD2B FBXO30 FGFR4 FLG2 GGT5 GNG4 GOLGA6L9 GPN3 GTF2H5 HIPK3 HMSD HNF1B HOXA7 HOXD1 IL2RA INSC IQCF3 JPH4 KAZALD1 KRT33A KRTAP19-3 KRTAP2-2 L3MBTL3 LATS1 LCE3E LGALS13 LIG1 LMO7 LRRC72 LRRN1 MAGEE1 MAPKAPK5 MCF2L2 MICA MINDY2 MOAP1 MOV10 NAA11 NADSYN1 NAP1L4 NCLN NDUFA3 NEUROG3 NRP1 NTMT1 NUP43 OR10V1 OR2L8 OR2Y1 OR5L1 OR5M8 OR5T1 PGK1 PLEKHG4B POLR3A PPM1M PSPN RAB28 RAD50 RFX8 RGL1 RIGI RIMKLA RPRD2 SARS2 SDR9C7 SEC24D SHOC2 SLC41A3 SLC6A14 SLCO4A1 SNX11 SP6 STAR STK40 SVOPL SYNGR3 TAF8 TBC1D3C TGIF2LX TGM7 TH TPTE TRMT5 TSEN2 TSPO TTC29 UBE2V2 UGT8 UNK UQCRQ USP29 USP51 UTP25 VCY1B VPS51 WDR70 WDR86 WFS1 ZBTB46 ZNF319 ZNF517 ZNF670

Column: 41598_2017_6020_MOESM2_ESM.xls-any_random_genes-Unnamed_10
Caption: we performed a complete re-analysis on known IHFs from several siRNA screening studies. Overall, **1**  supplementary Data 1
Genes (145): ABCC8 ABHD16A ABHD2 ABHD5 ADIG ADRA1B AGTRAP AIM2 ANKRD10 ANO3 AP5S1 ASGR2 ATP6V0E1 ATXN1L BCL11B BFSP1 BMF BOLL BRD3 C17orf67 C1QTNF7 CA9 CAMTA1 CD79A CERS4 CMAS CNOT10 COMMD1 CRISPLD2 CSPP1 CXorf58 DEFA3 DEFB128 DIO3 DNMT1 EIF4G1 EMC7 ENTPD5 EPCAM FAM156A FAM186A FERMT2 FGF5 FOXD1 FUT5 FZD1 GLRX GPC6 GRIN3B GSG1 GUCA1A H2BW2 HDHD3 HEPN1 HIPK4 HLA-E HOXA11 HRH2 KIAA0040 KIF2C KL KLC1 KLHL26 KLHL28 KLK15 LCN15 LIMK1 LPXN MAOA MBNL1 MLH3 MPIG6B MPP7 MRPL35 MRPL43 MRPL9 MRPS26 MSX2 MTHFS MYL2 NME5 NPAS1 NPHS1 NTPCR ODF2L OR51B5 OR8S1 PAGE3 PARP4 PDF PDPK1 PGM3 PITPNM2 PLA2G15 PLA2G2A PLEKHA1 PLLP PMM2 PMP22 PON2 PRKG1 PRSS27 PXK RAD9B RAPGEF2 RARRES2 RASSF6 RGPD3 RPS6KC1 RUMY1 SAAL1 SAMD9 SARAF SCN2A SLC22A6 SLC24A5 SLC34A3 SLC35B3 SLC9D1 SLCO1A2 SNRNP27 SORT1 SPCS3 SURF1 TAF7L TAMALIN TCEANC TCIM TECTA THSD7B TIAM2 TLL1 TMSB10 TRIM48 TUBGCP6 UPK3A UTP18 VCX VWA5A ZCCHC17 ZCCHC8 ZFP3 ZFP36L2 ZNF461 ZNF879

Column: 41598_2017_6020_MOESM2_ESM.xls-any_random_genes-Unnamed_11
Caption: we performed a complete re-analysis on known IHFs from several siRNA screening studies. Overall, **1**  supplementary Data 1
Genes (144): A2ML1 ABCG4 ADNP ALOX5 ANKRD54 ANXA8L1 AOC3 APOL4 ARB2A ARHGEF19 ARL2 ATP5MGL B2M BEST3 BMI1 BTLA CACNG8 CATSPERD CCDC88C CD244 CD72 CFAP251 CFAP410 CIMAP1A CLDN17 CLDN22 CNTN5 COMMD5 CPT1A CREB3L3 CTSD DDN DLK1 DNAI1 DNAJB1 DOK4 ENO1 FAM228B FGGY FOXN3 FOXR2 FRG2 FZD5 GANAB GATA2 GDF3 GNL3L GOPC GPR37 GSN GTF3C1 HCFC1R1 HEXIM2 HYAL4 IFNAR2 IGFBP7 IQCF5 KCNAB2 KRABD3 KRTAP22-2 LAMA2 LGALS9C LIPE MARCO MCCC1 MCMBP MRGPRX3 MTOR MUC19 NANS NCAPG NCOR1 NDUFAF8 NEK2 NKAPL NMD3 NNT NOC4L NOM1 NPY2R NRXN1 OLAH OPRM1 OR2C3 OR4F6 OR8H2 OTOS OTUB1 P3H1 PARP9 PDK2 PLEKHB2 PLIN2 PON1 PPP1R3D PPTC7 PRAMEF10 PRAMEF15 PRSS21 PSG8 QPCT RAB12 RANGRF RCC2 RDH10 RFPL4B RHOV RNF40 RPL30 RSPH1 SCARF1 SCG3 SDS SH3RF2 SHC1 SLC25A13 SLC43A3 SLC8A1 SLCO3A1 SNAPC5 SNIP1 SNX4 SPATA4 TARBP1 TAS1R1 TAS2R1 TENT5D TLR5 TMEM132B TMEM218 TMEM253 TMPRSS11B TMX2 TNRC18 TOE1 TRAPPC9 UGT2B17 USP18 USP31 WDR37 ZFP92 ZNF503 ZNF667 ZNF835

Column: 41598_2017_6020_MOESM2_ESM.xls-any_random_genes-Unnamed_12
Caption: we performed a complete re-analysis on known IHFs from several siRNA screening studies. Overall, **1**  supplementary Data 1
Genes (145): ACSM2A AGL ANKS3 APOC3 APOL5 ARHGAP44 ASB14 B4GALT1 BRDT CBLN1 CCDC171 CCDC30 CDKN1A CDKN1C CELF5 CKLF CLEC1B CNBD2 COX18 CRLS1 CTDSP1 CUL2 CYP2B6 DAOA DAPL1 DAZ1 DNAI2 DNAJA4 DNAJB4 DNAJC12 ERLIN1 FAM13A FBH1 GARRE1 GEN1 GIGYF2 GLB1 GLG1 GPX3 GSE1 GSTA3 H2BC1 H2BC3 HCFC2 HEXD HLA-DRB1 HOMER2 HOXB1 IFNA4 IL13RA1 IL17F KAT6A KCNB2 KCNG4 KCTD21 KDM6A KLHL23 KLHL4 LBX2 LEPR LGALS12 LGALSL LIME1 LMX1B LRRC46 LYZ MAP4K1 MGAM MIS12 MLF2 MOG MOXD1 MPZ MRPL40 MRTO4 NAMPT NCKAP5 NKAIN3 NQO2 NRIP2 NT5C2 NYNRIN OIP5 OMG OR52R1 OR5AN1 OR6C76 OR6J1 PABPC1L PAQR3 PARP16 PHF19 PI15 PLK2 PNPLA5 POLR2E POTEC PPIC PRDX6 PRG3 PRKACG PRR5 PRSS57 PSMC4 PUS3 RAB25 RBM18 REEP5 RGS9 RIMS4 RNF122 RPP40 RPRD1B RPS19 RPS3 SCN4B SEC24A SHANK1 SIGLEC11 SLA SLC13A2 SLC5A2 SNTB2 SORBS2 SPARC SPDL1 SPECC1L SPRR2E SPRY1 STX1B SULT1C3 TLE1 TMEM150B TMEM216 TMEM270 TRIM17 TRNT1 TSPAN13 TSPY1 UGP2 ZBED6 ZFYVE19 ZNF219 ZNF572 ZNF705A

Column: 41598_2017_6020_MOESM2_ESM.xls-any_random_genes-Unnamed_13
Caption: we performed a complete re-analysis on known IHFs from several siRNA screening studies. Overall, **1**  supplementary Data 1
Genes (145): AADACL3 AAK1 ACTN2 ADAMTS20 ANGPTL1 ANKAR AP1S2 ARFGAP2 ARHGEF33 AVPR1B B3GNT2 BMP8A BMPR2 C11orf91 CA5A CACNA1I CACNB3 CCDC77 CD52 CDCP1 CNOT9 COMP CPAP CST4 CYB5R5 CYREN DUSP15 DUSP23 EDNRA EFCAB12 ELOVL6 EMC4 EVA1C FAIM2 FAM32A FBN3 FBXL7 GAA GALR3 GEMIN6 GUCA1B HDGF HEG1 HEYL HPCAL1 IFIT3 IFITM1 IFNA7 IL22RA1 IMPG2 IRF2BPL IRX4 KLF14 KRTAP9-6 LCE5A LRP3 LRRC45 MAPDA MCC METTL1 MIB2 MLLT10 MPND MS4A15 MYL6 NAA25 NABP2 NAGK NOX1 OLFM2 OR10P1 OR14I1 OR5K3 OR8K1 OS9 OXT PBOV1 PCK2 PFDN2 PHF7 POFUT4 PPIL3 PPP1R12A PPP1R14A PPP1R15A PRAMEF12 PRB4 PRKAG1 PTBP3 PTPN4 PTPRH PTPRM RAET1G RBL2 RBP5 REG4 RERGL RFLNA RIMS3 RMI2 RNF169 RPS6KA2 RRP7A SCAF11 SCGB1D4 SCIN SDF2 SDHD SDR42E1 SENP8 SLC24A1 SLC30A6 SLC39A6 SLFN12L SLIT2 SON SPRED2 SRPK2 SRRT ST7L STIM1 STX18 TAS2R3 TCOF1 TCP1 TEKT5 TFEB TMEM177 TMEM91 TMX3 TNMD TP53BP2 TRIM13 TRIM2 UBTF UHRF2 UTRN VSIG1 VSIG2 WBP1 YOD1 ZCCHC14 ZNF181 ZNF263 ZNF700

Column: 41598_2017_6020_MOESM2_ESM.xls-any_random_genes-Unnamed_14
Caption: we performed a complete re-analysis on known IHFs from several siRNA screening studies. Overall, **1**  supplementary Data 1
Genes (144): ABCB9 ACAT2 ACBD3 ACSM4 ACTR8 AGER ANKRD33B AP1M1 APH1A ARHGAP1 ARL14EPL ASB18 ASCC2 ASH2L ATP6AP2 ATR B3GNT5 BARX2 CBLN4 CCNB1IP1 CCT4 CFH CLGN CLPX CNTNAP4 CPAMD8 CSTF1 CWC27 CYB561D1 DACH2 DCAF5 DEXI DMBT1 EEIG2 ELAPOR2 ENTPD6 ESPL1 EXOC4 FAM81B FLI1 FNDC1 FPR3 FRZB GAL3ST4 GLYATL1 GSS HECW2 HES4 HGFAC HIVEP1 HTR4 IFNA10 IL13RA2 INAVA INTS7 IRF2BP1 KCNE4 KCNMB3 KIF7 LARP1 LILRB1 LSM14B MASP2 MBD2 METTL9 MIB1 MIER2 MMRN2 MOCOS MORC3 MPZL1 MPZL3 MRPL33 MTX3 MUC5AC MX1 NANOS2 NBEAL2 NDFIP2 NDUFB8 NLRP4 NOXRED1 NPAS3 NXT2 OR4A15 OR4Q3 OR6P1 PI4K2B PKIB PLK1 PSMA5 PTPN14 RAB17 RASGRP1 RAVER1 RBM41 RIPOR1 ROBO1 RPL36A RPS21 SAMD8 SAT2 SDC3 SDCCAG8 SEC23A SEZ6L SH3GL2 SKA1 SLC10A2 SLC12A5 SLC22A13 SLC22A25 SLC25A37 SLC35E2B SLC38A2 SLC39A1 SLC44A3 SNX5 SPATA24 SPINT1 TCHH TGDS TMOD4 TPM1 TRAM2 TTBK2 TUBB TXLNB UBN2 UBR4 UBXN11 USP14 USP19 VPS13B VXN XIRP1 ZFPM2 ZKSCAN2 ZKSCAN5 ZNF23 ZNF311 ZNF57 ZNF579 ZRANB1

Column: 41598_2017_6020_MOESM2_ESM.xls-any_random_genes-Unnamed_15
Caption: we performed a complete re-analysis on known IHFs from several siRNA screening studies. Overall, **1**  supplementary Data 1
Genes (146): ACBD7 ALG12 ALLC ALPK3 ANKRD34C ANXA9 ARHGAP11A ASB11 ASB3 ATP5MK ATRN BBS1 BCAT1 BLMH C1orf210 C22orf31 C3orf70 C5orf63 CACNA2D4 CCDC106 CCT8 CDC25B CHMP1B CIAO1 CLCNKB COXFA4L2 CPA1 CPNE2 CUEDC1 DAZ4 DDHD1 DDX56 DEFB105A DNAJA1 DNAJC8 DOK5 DPP9 DPYS DRC12 DYNC2LI1 EED FAM124A FARSA FDCSP FGD1 FIBIN FLNB FNBP1 FRMD3 FSCN3 GALNT1 GBP4 GCAT GK GK5 GLI4 GLYCTK GNS GOLT1A GXYLT1 H1-1 H3C14 HLA-F HNRNPUL1 HS6ST1 ICAM5 IGBP1 IQCE IRGQ ITGA4 KCNAB3 KCNJ16 KCNS2 KLHL14 KLHL35 LDLRAD2 LHX8 LPCAT1 MAP9 MASTL MATN1 MATR3 MGAT4B MT-ND5 NAT1 NIPA2 NOX5 NPDC1 NR1I3 NUP35 OPN1SW OR9K2 OSBPL1A PCNT PDCL PDGFRL PLCE1 PLD3 PNMA2 POLK POMP PPCS PPM1H PPP2R2C PRELID1 PRSS58 PWP1 RAB5B RCBTB1 RNASET2 RNF20 RSPH6A SEMA4D SERINC1 SLC16A13 SLC16A7 SLC25A1 SLC35E4 SLC5A12 SLC9A2 SRP14 STN1 SULT2A1 TAF9 TAS2R50 TBC1D1 TELO2 TGFA TIE1 TM9SF2 TMEM107 TRHDE TRIM41 UBE2E2 UNC93B1 USP24 USP9Y WDR18 XRCC5 ZBTB3 ZFY ZIC1 ZMYND10 ZNF543 ZNF692 ZNF862

Column: 41598_2017_6020_MOESM2_ESM.xls-Grown_genes-Grown_genes_using_STRING
Caption: we performed a complete re-analysis on known IHFs from several siRNA screening studies. Overall, **1**  supplementary Data 1
Genes (469): AHSA1 AIMP1 AKT1 AKT1S1 ALYREF ANAPC1 ANAPC10 ANAPC4 ANAPC5 ANAPC7 APC AR ARCN1 ATF3 ATG14 ATP5F1A ATP5F1D ATP5PO ATXN3 AXIN1 BAD BCL2L11 BCL3 BECN1 BUB1 BUB1B BUB3 CASC3 CAV1 CBFB CBL CBLB CCNA2 CCNB1 CCND1 CCND2 CCND3 CCNE1 CCNT1 CCT2 CCT3 CDC16 CDC20 CDC23 CDC27 CDC37 CDC42 CDC7 CDH1 CDH2 CDH5 CDK2 CDK4 CDK8 CDK9 CDKN1B CDKN2A CHUK CNOT2 COG3 COG6 COG7 COPA COPB1 COPB2 COPE COPG1 COPS2 COPS3 COPS4 COPS5 COPS6 COPS7A COPS8 COPZ1 CPS1 CREB1 CREBBP CTNNA1 CTNNB1 CTNNBIP1 DDX42 DRAP1 EEA1 EED EEF1B2 EEF1D EEF2 EFTUD2 EGF EGFR EIF1 EIF3A EIF3B EIF3C EIF3D EIF3E EIF3F EIF3G EIF3H EIF3I EIF3J EIF3K EIF3L EIF3M EIF4A1 EIF4A2 EIF4A3 EIF4E EIF4EBP1 EIF4G1 EIF4G3 EP300 EPRS1 EPS15 ERBB2 ERCC1 ERCC3 ERRFI1 EXOSC3 EXOSC4 EXOSC5 EXOSC9 EZH2 FAU FBXW7 FGF1 FGF10 FGF2 FGF3 FGF4 FGF6 FGF7 FGF8 FKBP1A FNTA FOS FOSL1 FOXO1 FOXO3 FRS2 GAB1 GAB2 GINS1 GINS4 GOSR1 GPS1 GRB2 GSK3B GTF2H1 HSP90AA1 HSPE1 IKBKB IKBKG IL22RA1 ILK IRF3 KIF23 KPNA1 KPNB1 KRT5 LARS1 LCAT LCP2 LEF1 LRP6 LSM1 LSM3 LSM5 LSM6 LSM7 MAD1L1 MAD2L1 MAD2L2 MAGOH MAPK10 MAPK14 MAPK8 MAPK9 MAPKAP1 MAPT MAVS MAX MCM2 MCM3 MCM4 MCM6 MCM7 MCMBP MDM4 MED1 MED10 MED12 MED18 MED21 MLH1 MLST8 MTOR NAA38 NDUFA2 NDUFS2 NDUFS3 NDUFS7 NDUFV1 NDUFV2 NEDD4L NFKBIA NOS3 NOTCH1 NPLOC4 NSFL1C NUP107 NUP133 NUP160 NUP37 NUP50 NUP85 NUP93 NUTF2 NXT1 PCNA PDPK1 PFDN5 PHF5A PIDD1 PIGK PIK3C3 PIK3R4 PLAUR PLCG1 PLRG1 POLA2 POLR2A POLR2B POLR2C POLR2E POLR2G POLR2H POLR2K POLR2L PPP5C PRIM1 PRPF4 PRPF6 PRPF8 PSEN1 PSMA1 PSMA2 PSMA3 PSMA4 PSMA5 PSMA6 PSMA7 PSMA8 PSMB1 PSMB10 PSMB2 PSMB3 PSMB4 PSMB5 PSMB6 PSMB7 PSMC1 PSMC2 PSMC3 PSMC4 PSMC5 PSMC6 PSMD1 PSMD10 PSMD11 PSMD12 PSMD13 PSMD14 PSMD2 PSMD3 PSMD4 PSMD5 PSMD6 PSMD7 PSMD8 PSMD9 PTEN PTGES3 PTPN1 PTPN11 RAB5A RABEP1 RABGEF1 RAC1 RAD23A RAE1 RAF1 RALGDS RAN RANBP1 RANGAP1 RB1 RELA RHEB RICTOR RNF31 RPA2 RPL10A RPL11 RPL12 RPL13 RPL13A RPL14 RPL15 RPL17 RPL18 RPL18A RPL19 RPL21 RPL23 RPL23A RPL24 RPL26 RPL27 RPL27A RPL29 RPL3 RPL30 RPL31 RPL32 RPL34 RPL35 RPL35A RPL36 RPL37A RPL38 RPL4 RPL5 RPL6 RPL7 RPL8 RPL9 RPLP0 RPLP1 RPN2 RPS10 RPS11 RPS12 RPS13 RPS14 RPS15 RPS15A RPS16 RPS17 RPS19 RPS2 RPS20 RPS21 RPS23 RPS24 RPS26 RPS27 RPS27A RPS28 RPS29 RPS3 RPS3A RPS4X RPS5 RPS6 RPS6KB1 RPS7 RPS8 RPS9 RPSA RPTOR RUBCN SAV1 SEC13 SEH1L SENP1 SERPINE1 SF1 SF3A1 SF3A2 SF3A3 SF3B1 SF3B2 SF3B3 SF3B5 SF3B6 SHC1 SKP2 SMAD2 SMAD7 SMARCA4 SMARCC1 SMARCD1 SNRNP200 SNRNP40 SNRPB SNRPB2 SNRPC SNRPD1 SNRPD2 SNRPD3 SNRPE SNRPF SNRPG SOCS1 SOCS3 SOS1 SRC STAT1 STAT3 STAT5A STAT5B STIP1 STK3 SUGT1 SUMO1 SUPT16H SUPT3H SUZ12 SYVN1 TAF1 TAF10 TAF11 TAF4 TAF5 TAF6 TAF7 TAF8 TAF9 TANK TCAP TCF4 TCF7L2 TELO2 TGFA TGFBR1 THOC3 THOC5 TOMM20 TOMM22 TP53 TRAF2 TRIM25 TRMT6 TSC2 U2AF1 UBA2 UBA3 UBA7 UBC UBE2D1 UBE2I UBE4B UBXN6 UCHL5 UFD1 ULK1 UPF1 UPF2 UPF3A UPF3B UQCRC1 UQCRFS1 USP14 USP7 VPS18 WDR3 ZBTB17

Column: 41598_2017_6020_MOESM2_ESM.xls-Grown_genes-Grown_genes_using_GeneMANIA
Caption: we performed a complete re-analysis on known IHFs from several siRNA screening studies. Overall, **1**  supplementary Data 1
Genes (943): A2M AAR2 ABCC8 ABCE1 ABCF1 ABCF3 ACADVL ACIN1 ACLY ACTA1 ACTB ACTG1 ACTL6A ADAM10 ADD1 ADRM1 ADTRP AHCTF1 AHNAK2 AIMP2 AKAP1 AKAP11 AKAP19 AKAP5 AKAP7 AKAP9 AKT1S1 ALDH5A1 ALS2 ALYREF ANPEP AP2S1 APEX1 AR ARCN1 ARFGAP1 ARFGEF2 ARID1A ARID2 ARL2 ASCC2 ASF1A ASPA ATF2 ATF6 ATL2 ATP5F1A ATP5F1B ATP5F1D ATP5MC1 ATP5MC2 ATP5MC3 ATP5PB ATP5PD ATP5PO ATP6V0A1 ATP6V0B ATP6V0C ATP6V0D2 ATP6V0E1 ATP6V1A ATP6V1B1 ATP6V1C1 ATP6V1D ATP6V1E1 ATP6V1F ATP6V1G1 ATP6V1G2 ATP6V1H AXIN1 AXL B2M BACH1 BAK1 BCAP31 BCAS2 BCLAF1 BECN1 BICD2 BMPR1A BMS1 BNIP2 BNIP3 BRAF BRD7 BSG BTAF1 CALR CAMLG CAPN2 CAPN3 CAPZB CARM1 CASP9 CBFB CBL CBX4 CCDC87 CCDC91 CCDC97 CCL4 CCND1 CCT2 CCT3 CCT4 CCT5 CCT6A CCT8 CD2 CD244 CD2BP2 CD81 CDC7 CDC73 CDH5 CDK17 CDK2 CDK2AP2 CDK4 CDK5 CDK5RAP2 CDK9 CDKN2A CEBPB CERT1 CFL1 CFL2 CHEK2 CHERP CHMP4A CHMP4B CIDEA CKAP5 CLCF1 CLIP1 CLK2 CLNS1A CLTC CNOT1 CNOT8 COG6 COIL COPA COPB1 COPB2 COPE COPG1 COPG2 COPZ1 COPZ2 COQ5 CORO1B COX5A COX7B CPSF1 CREBBP CREM CRKL CRNKL1 CRTAP CRYM CSN2 CSNK1A1 CSNK1E CSNK2A1 CTNNA2 CTNNAL1 CTNNBIP1 CTSB CUL1 CUL2 CUX1 CWC22 CXCR3 CYLD CYP2S1 CYP51A1 DAXX DCAF7 DCLRE1B DCP1A DCPH1 DDAH2 DDB1 DDX23 DDX24 DDX42 DDX46 DFFB DHX15 DHX38 DHX9 DIXDC1 DLG5 DNAJA2 DNAJA4 DNAJB6 DNAJC1 DNAJC8 DOK5 DPF2 DPM1 DSCC1 DTX2 DUT DYNLL2 ECPAS ECSIT EDC4 EEA1 EEF1A1 EEF1B2 EEF1D EEF1G EEF2 EFTUD2 EHMT2 EIF1AX EIF1AY EIF1B EIF2AK2 EIF2AK3 EIF2S1 EIF2S2 EIF2S3 EIF3A EIF3B EIF3CL EIF3D EIF3E EIF3G EIF3H EIF3I EIF3J EIF3K EIF3L EIF3M EIF4A1 EIF4A2 EIF4B EIF4E EIF4G1 EIF4H EIF5 EIF5B ELAVL1 ELF3 ELF5 ELP1 ELSPBP1 EME1 EME2 ENO1 EPHA2 EPHB2 EPRS1 EPS8 EPS8L1 EPS8L2 ERC1 ERCC1 ERG28 ERGIC2 ERH ERN1 ESAM EXOC1 EXOSC10 EXOSC3 EZH2 FASN FAU FBL FBP1 FEN1 FGF10 FGF2 FGF4 FHL1 FNTA FOS FSTL1 FTSJ1 FXR1 GAPDH GAS6 GAS7 GATD1 GBP1 GCLM GCN1 GDI1 GDI2 GEMIN6 GFPT2 GINS1 GLI1 GNAI3 GNB1 GNRH1 GOSR1 GPATCH11 GPATCH4 GPR161 GPS1 GRHPR GRK2 GRM2 GSK3B GSPT1 GTF2A1 H3-3A H3-4 HADHB HAND1 HAT1 HDAC1 HDAC4 HDAC6 HES1 HIC1 HLCS HMGCS1 HMGXB4 HNRNPA1 HNRNPA2B1 HNRNPAB HNRNPD HNRNPF HNRNPH1 HNRNPK HNRNPU HNRNPUL1 HSP90AA1 HSP90AB1 HSP90B1 HSPA1A HSPA5 HSPA8 HSPA9 HSPB1 HSPBP1 HSPD1 HTATSF1 IARS1 ICAM1 IFI27 IFI35 IFI44 IFI44L IFIT1 IFIT1B IFIT3 IFITM1 IFNG IGF2BP2 IGSF8 IK IKBKB IKBKE IKBKG IL12RB2 IL9 ILF2 ILF3 ILK IMMT INO80B INSIG1 IPO5 IRAK2 IRAK3 IRF2BP2 IRF7 IRF9 IRX2 ISG15 ISG20 ISY1 ITCH ITGB1BP2 ITK ITSN2 JUNB JUP KARS1 KCNMA1 KCTD2 KDM5D KEAP1 KHSRP KIF13B KIF20B KIF23 KIF4A KIR2DL4 KIT KLK13 KPNA6 KPNB1 KRTAP16-1 LAMC3 LDB3 LHX4 LMNB2 LSM2 LSM3 LSM4 LSM6 LSM7 LUC7L LY6E MAFB MAFF MAFG MAFK MAGOH MAP2K6 MAP3K1 MAP3K7 MAPK1 MAPK14 MAPK3 MAPK7 MAPRE1 MAST2 MAX MAZ MBD3 MCM2 MCM3 MCM6 MCM7 MDM4 MECR MED10 MED22 MED24 MED7 MFAP1 MIGA1 MLEC MLF1 MLST8 MOB1A MOB1B MOB2 MRPL3 MRPL48 MRPS10 MRPS11 MRPS7 MSH2 MSH4 MTHFD1 MTOR MTPN MUS81 MVK MX1 MYH9 NAA10 NAA38 NACA NAGA NAGK NAP1L1 NATD1 NCBP2 NCOR1 NDUFA13 NDUFS2 NECAP2 NFKB1 NFKBIA NFKBIE NMI NOA1 NONO NOP10 NOP56 NPM1 NPY2R NR2C2 NSF NTS NUCLEOLIN NUFIP1 NUP133 NUP62 NUP93 NUP98 NUTF2 NXF2 NXF2B NXPE4 NXT1 NXT2 OAS2 OASL OPTN OSM OXSR1 P3H1 PAAF1 PABPC1 PAF1 PAICS PAK2 PALM2AKAP2 PAM16 PARD6A PARK7 PCBP1 PCCA PCGF3 PCGF5 PCGF6 PCNA PCSK7 PDE4DIP PDHA1 PDIA4 PER1 PFDN4 PFDN5 PFKL PGK1 PGLS PHB1 PHF5A PHKG2 PHLPP1 PIK3R4 PITPNA PKN1 PKP4 PLP1 PLRG1 PML PNKD POLA2 POLD2 POLDIP3 POLH POLR2G POLR2H POM121 PPA2 PPID PPIE PPP1CC PPP1R12A PPP1R14B PPP2R1A PRCC PRDM1 PRIM1 PRKAA1 PRKACB PRKACG PRKAR1B PRKAR2A PRKAR2B PRKDC PRMT1 PRMT3 PRMT5 PRPF19 PRPF4 PRPF6 PRPF8 PRRC2A PRSS16 PRSS23 PSMA1 PSMA2 PSMA3 PSMA4 PSMA5 PSMA6 PSMA7 PSMB1 PSMB2 PSMB3 PSMB4 PSMB5 PSMB6 PSMB7 PSMC1 PSMC2 PSMC3 PSMC4 PSMC5 PSMC6 PSMD1 PSMD10 PSMD11 PSMD12 PSMD13 PSMD14 PSMD2 PSMD3 PSMD4 PSMD6 PSMD7 PSMD8 PSMD9 PSME4 PTBP1 PTGES3 PTMS PTPN12 PTPN6 PYCR3 RAB11B RAB13 RAB5A RABEP1 RABGAP1 RACK1 RAD18 RAD23B RAD51 RAD9A RAF1 RAI1 RALBP1 RANBP2 RAPGEF3 RARS1 RASIP1 RBM10 RBM17 RBM25 RBM39 RBM7 RBMX RBMX2 RBSN REX1BD RFC3 RHEBL1 RICTOR RIOK2 RNF111 RNF113A RNF2 RNF41 RPIA RPL10 RPL10A RPL11 RPL12 RPL13 RPL13A RPL14 RPL15 RPL17-C18orf32 RPL18 RPL19 RPL21 RPL22 RPL23 RPL23A RPL24 RPL26 RPL27 RPL27A RPL28 RPL29 RPL3 RPL30 RPL31 RPL32 RPL34 RPL35 RPL36A RPL37 RPL37A RPL38 RPL4 RPL41 RPL5 RPL6 RPL7 RPL7A RPL8 RPL9 RPLP0 RPLP1 RPLP2 RPS10 RPS11 RPS12 RPS13 RPS14 RPS15 RPS15A RPS16 RPS17 RPS18 RPS19 RPS2 RPS20 RPS21 RPS23 RPS24 RPS25 RPS27 RPS27A RPS28 RPS29 RPS3 RPS3A RPS4X RPS4Y1 RPS4Y2 RPS5 RPS6 RPS6KA1 RPS6KA3 RPS7 RPS8 RPS9 RPSA RPTOR RSAD2 RTKN2 RUVBL1 RUVBL2 RYBP SACM1L SAP18 SART1 SART3 SCFD1 SEC13 SEC61A1 SEC63 SEH1L SELE SELP SEMG2 SERBP1 SERPINB2 SERPINH1 SERTAD4 SF1 SF3A1 SF3A2 SF3A3 SF3B1 SF3B2 SF3B3 SF3B4 SF3B5 SF3B6 SGTA SH2B1 SIGMAR1 SIPA1L3 SIRPA SKIC2 SKIC8 SKP1 SLAMF1 SLC1A1 SLC1A2 SLC1A4 SLC1A5 SLC1A6 SLC1A7 SLC20A1 SLC25A10 SLC25A6 SLC2A4 SMAD3 SMARCA2 SMARCA4 SMARCB1 SMARCC1 SMARCC2 SMARCD1 SMARCD2 SNAPIN SNF8 SNRNP200 SNRNP40 SNRNP70 SNRPA SNRPB SNRPB2 SNRPD1 SNRPD2 SNRPD3 SNRPE SNRPF SNRPG SNU13 SNW1 SOD1 SON SP110 SPG21 SPHK1 SPHK2 SPTBN4 SRBD1 SRC SRI SRRM1 SRRM2 SRSF10 SRSF2 SRSF4 SRSF5 SRSF9 SSH1 SSPN SSR1 STAR STAT1 STEEP1 STIP1 STK24 STK25 STK3 STK38 STUB1 STX11 STX1A STX8 SUCLA2 SUZ12 TAAR1 TANK TARDBP TARS1 TBC1D4 TBCD TBCE TBKBP1 TCAP TCF4 TCP1 TCP11L1 TEC TFAP2D TFG TG TGFBR2 TGS1 THBS1 THOC1 THOC2 TIAL1 TLK2 TM9SF4 TMEM41B TMEM51 TNFRSF9 TNFSF18 TNPO2 TP53 TPR TPST1 TPT1 TRAF3 TRAF6 TRIM21 TRIM22 TRIM25 TRIM28 TRMT6 TSPO TTC14 TTC33 TTC38 TTN TUBA1B TUBB4B TUFM TWIST1 TXNDC12 TXNL1 U2AF1 U2SURP UBA2 UBA3 UBE2L6 UBE2N UBLCP1 UBTF UCHL5 ULK2 UPF3B USO1 USP14 USP33 USP46 USP7 USP9Y USPL1 UXS1 VAPA VAPB VCL VEGFA VPS18 VPS33A VPS41 VPS45 WASF2 WASL WDR43 WDR45B WDR6 WDR83 WIPF1 WNK1 WNT16 WRAP53 WRNIP1 XAB2 XPO5 XRCC6 YARS1 YBX1 YIF1B YME1L1 YWHAE YWHAQ ZCCHC10 ZDHHC18 ZEB1 ZFAND1 ZNF148 ZNF2 ZNF207 ZNF45 ZNHIT6 ZRANB2
